Paper: PMC6010718
Gene lists read by software from the paper's tables and supplementary files (Rummagene). Names were converted to human gene symbols, whatever the organism studied; row order is not kept.

Column: fphar-09-00627.nxml--Gene_name_protein
Genes (6): SLC29A1 SLC29A3 SLC29A4 SLC29A2 SLC28A3 SLC28A2
